Paper: PMC6860365
Source: Rummagene, which extracts columns of genes from supplementary tables. Genes are given as human symbols even where the study used another organism, and not in the table's order.

Column: v1.xml-Table_I-Protein_IgV
Genes (8): ICOSLG, CD86, CD274, PDCD1LG2, CD276, CD80, VSIR, VTCN1
